Gene lists read by software from the paper's tables and supplementary files (Rummagene). Names were converted to human gene symbols, whatever the organism studied; row order is not kept.

Genes (54): ATM, ATR, CDK1, CDK2, CDK3, CDK5, CILK1, CLK1, CLK2, CLK4, CSNK1G1, GRK1, GRK2, GRK3, GRK4, GRK5, GRK6, GRK7, MAK, MAP2K1, MAP2K3, MAP2K4, MAP2K6, MAP2K7, MAPK1, MAPK10, MAPK11, MAPK12, MAPK13, MAPK14, MAPK3, MAPK7, MAPK8, MAPK9, MOK, NEK1, NEK2, NLK, PAK1, PAK2, PAK3, PAK4, PAK6, PKD1, PKD2, PRKAA1, PRKAA2, PRKCA, PRKCB, PRKCG, RPS6KA1, RPS6KA2, RPS6KA3, RPS6KA6
Column: 41467_2020_18168_MOESM10_ESM.xlsx-Figure_2c-Figure_2c

Genes (189): AARS1, ABCF1, ABCF2, ABCF3, ALDH7A1, ASAH1, BRIX1, BZW1, BZW2, CARS1, CLUH, CTSA, DARS1, EEF1A1, EEF2, EIF1, EIF2A, EIF2B1, EIF2B2, EIF2S2, EIF2S3, EIF3A, EIF3B, EIF3C, EIF3D, EIF3E, EIF3H, EIF3I, EIF3J, EIF3L, EIF3M, EIF4A1, EIF4A2, EIF4A3, EIF4B, EIF4E2, EIF4H, EMG1, ETF1, EWSR1, FARSB, FUBP1, G6PD, GAPDH, GFM1, GSPT1, GSR, HARS1, HBS1L, HEXB, IARS1, KARS1, LARS1, LDHA, LDHB, MDH1, MDH2, ME1, MRPL15, MRPL19, MRPL2, MRPL28, MRPL38, MRPL39, MRPL49, MRPS5, NARS1, NCBP1, NDUFA2, NDUFA9, NDUFAF4, NDUFB1, NDUFB10, NDUFB2, NDUFB7, NDUFB8, NDUFS2, NDUFS7, NDUFV2, NONO, NUDT21, PDCD4, PELO, PES1, PGD, PRPF4, PRPF8, PSMA1, PSMA2, PSMA3, PSMA4, PSMA6, PSMA7, PSMB1, PSMB3, PSMB4, PSMB5, PSMB6, PSMB7, PSMC2, PSMC5, PSMD11, PSMD12, PSMD14, PSMD3, PSMD5, PSMD8, PSMG1, PSMG2, PSMG3, PTGR1, RARS1, RBM3, RNPS1, RPL10, RPL10A, RPL13, RPL13A, RPL14, RPL15, RPL18, RPL18A, RPL19, RPL21, RPL22, RPL23, RPL23A, RPL24, RPL26, RPL27, RPL27A, RPL28, RPL3, RPL30, RPL31, RPL32, RPL34, RPL35A, RPL36, RPL37A, RPL38, RPL4, RPL5, RPL6, RPL7, RPL7A, RPL8, RPL9, RPS10, RPS11, RPS13, RPS14, RPS15A, RPS18, RPS2, RPS23, RPS24, RPS26, RPS27, RPS27L, RPS3, RPS3A, RPS4X, RPS6, RPS7, RPS8, RPS9, RRP7A, RSL1D1, SART3, SDHB, SF3A2, SF3B3, SNRPA, SNRPD1, SNRPD3, SNRPE, SNRPF, SNRPN, SORD, SRSF10, TARS1, TKT, TRA2A, TRA2B, TSFM, UBA52, VARS1, WARS1
Column: 41467_2020_18168_MOESM10_ESM.xlsx-Supplementary_Figure_2b-Supplementary_Figure_2b

Genes (189): ABCF1, ABCF2, ADH5, ALDH7A1, ALDH9A1, ASAH1, BRIX1, BZW1, BZW2, CARS1, DARS1, EEF1A1, EEF2, EIF1, EIF2A, EIF2B1, EIF2B2, EIF2S2, EIF2S3, EIF3A, EIF3B, EIF3C, EIF3D, EIF3E, EIF3H, EIF3I, EIF3J, EIF3L, EIF3M, EIF4A1, EIF4A2, EIF4A3, EIF4B, EIF4E2, EIF4EBP2, EIF4H, EMG1, ETF1, FARSB, G6PD, GAPDH, GBA1, GFM1, GSPT1, GSR, HARS1, HEXB, HIBCH, IARS1, IDH3G, KARS1, LARS1, LDHA, LDHB, MDH1, MDH2, ME1, MRPL15, MRPL19, MRPL2, MRPL28, MRPL38, MRPL39, MRPL49, MRPS5, NARS1, NCBP1, NDUFA2, NDUFA9, NDUFAF4, NDUFB1, NDUFB10, NDUFB7, NDUFB8, NDUFS2, NDUFS7, NDUFV2, NONO, NUDT21, PDCD4, PELO, PES1, PGD, PRPF4, PRPF8, PSMA1, PSMA2, PSMA3, PSMA4, PSMA6, PSMA7, PSMB1, PSMB3, PSMB4, PSMB5, PSMB6, PSMB7, PSMC2, PSMC5, PSMD11, PSMD12, PSMD14, PSMD3, PSMD5, PSMD8, PSMG1, PSMG2, PSMG3, RARS1, RBM3, RNPS1, RPL10, RPL10A, RPL13, RPL13A, RPL14, RPL15, RPL18, RPL18A, RPL19, RPL21, RPL22, RPL23, RPL23A, RPL24, RPL26, RPL27, RPL27A, RPL28, RPL3, RPL30, RPL31, RPL32, RPL34, RPL35A, RPL36, RPL37A, RPL38, RPL4, RPL5, RPL6, RPL7, RPL7A, RPL8, RPL9, RPS10, RPS11, RPS13, RPS14, RPS15A, RPS18, RPS2, RPS23, RPS24, RPS26, RPS27, RPS27L, RPS3, RPS3A, RPS4X, RPS6, RPS7, RPS8, RPS9, RRP7A, RSL1D1, SART3, SCPEP1, SDHB, SF3A2, SF3B3, SNRPA, SNRPD1, SNRPD3, SNRPE, SNRPF, SNRPN, SORD, SRSF10, SUGP2, TARS1, TRA2A, TRA2B, TSFM, TXNRD1, UBA52, VARS1, WARS1, YARS2
Column: 41467_2020_18168_MOESM10_ESM.xlsx-Supplementary_Figure_2b-Unnamed_1

Genes (7): BLOC1S1, BLOC1S3, GNS, LAMP1, SCPEP1, TFEB, TPP1
Column: 41467_2020_18168_MOESM10_ESM.xlsx-Supplementary_Figure_5c-Unnamed_0

Genes (21): ACP2, ASAH1, CD63, CTSB, CTSZ, GNS, HEXB, HPSE, ID1, LAMP1, LAMP2, LMBRD1, MAN2B1, NCSTN, NPC1, OSTM1, PPT1, PSAP, SCARB2, SCPEP1, TPP1
Column: 41467_2020_18168_MOESM10_ESM.xlsx-Supplementary_Figure_6-Supplementary_Figure_6

Genes (770): AAR2, AASDHPPT, ABCE1, ABCF3, ABHD10, ABHD14B, ABLIM1, ACAT2, ACLY, ACO1, ACO2, ACOT13, ACOT7, ACP2, ACTR1A, ACTR2, ACTR3, ADD1, ADH5, ADK, ADRM1, ADSL, ADSS2, AFTPH, AGL, AGMAT, AGR2, AHCTF1, AHCY, AHNAK2, AIF1L, AIMP2, AK4, AKAP1, AKR1A1, AKR1B1, ALCAM, ALDOC, AMOT, AMPD2, ANKRD17, ANXA1, ANXA3, ANXA5, AP1G1, AP1M1, AP2A1, AP2B1, AP2M1, AP3M1, APEH, APEX1, API5, APOB, APOC3, APP, ARF4, ARHGAP21, ARHGDIA, ARMC6, ARPC1B, ARPC2, ARPC4, ARPP19, ASPH, ASS1, ATAD2, ATIC, ATP5F1D, ATP5ME, ATP5PD, ATP6AP1, ATXN10, BAX, BCL9L, BLMH, BLOC1S4, BLVRA, BNIP1, BPNT1, BRD3, BRD8, BRIX1, BROX, BSDC1, BTAF1, BTF3L4, BUB3, BUD13, BUD31, BZW1, BZW2, C14orf119, CAB39, CAD, CALR, CAND1, CANX, CAP1, CAPRIN1, CAPZB, CARMIL1, CARS1, CASKIN2, CAST, CBFB, CCDC12, CCDC47, CCDC51, CCT6A, CCT7, CD59, CD99, CDC42EP1, CDC42EP4, CDK1, CDK5RAP3, CELF1, CEP43, CHCHD3, CHCHD6, CHMP2A, CHMP3, CHMP4B, CHP1, CHTOP, CISD2, CKMT1A, CKS1B, CKS2, CLU, CLUH, CMBL, CNDP2, CNOT1, CNP, CNPY2, COA3, COL4A2, COPA, COPS5, COQ9, CORO1B, CORO1C, COTL1, COX20, COX5B, CRELD1, CRIP1, CRTC3, CS, CSDE1, CSNK2A2, CSTB, CSTF1, CTAG2, CTBP2, CTH, CTNNA1, CTNND1, CTPS1, CTR9, CTSA, CTSZ, CUL1, CUL2, CYC1, CYCS, CYRIB, DAG1, DARS1, DBI, DCP1A, DCXR, DDX19A, DDX23, DDX39A, DDX39B, DDX47, DDX5, DDX6, DERA, DHX15, DHX57, DIAPH1, DLGAP5, DLST, DNAAF5, DNAJB11, DNAJB6, DRG1, DSTN, DUT, DYNC1H1, DYNLL1, ECI1, ECPAS, EEF1G, EHD1, EIF1, EIF2A, EIF3A, EIF3D, EIF3E, EIF3H, EIF3J, EIF3L, EIF3M, EIF4A1, EIF4A2, EIF4A3, EIF4B, EIF4EBP2, EIF4H, ELAC2, EMC10, EMC8, EMG1, EPPK1, EPS15, ERGIC3, ERP29, ERP44, ETF1, ETHE1, EWSR1, EZR, FAM120A, FARSB, FASN, FDPS, FKBP10, FKBP14, FKBP9, FLII, FLYWCH2, FSAF1, FSCN1, FUBP1, G6PD, GAPDH, GBE1, GCN1, GDI2, GEMIN5, GFM1, GGCT, GIPC1, GMPS, GNG12, GNPDA1, GOLIM4, GOSR2, GOT1, GOT2, GPI, GPRC5C, GPS1, GPX1, GSN, GSR, H1-10, H2AC21, HACL1, HADH, HARS1, HAT1, HAX1, HBS1L, HCCS, HEATR1, HERC4, HEXB, HIBCH, HMGCS1, HMMR, HMOX2, HNRNPA0, HNRNPA3, HPD, HSP90B1, HSPA13, HSPA5, HSPA9, HSPB1, HSPBP1, HSPD1, HYOU1, HYPK, IARS1, IDE, IDH2, IDH3A, IFT25, IGF2R, IKBIP, ILF2, IMMT, IMPA1, IMPA2, INF2, IPO7, IPO8, IQGAP1, IRF2BPL, ISCU, ITGB1, JAGN1, JMJD6, JPT1, JUNB, JUP, KARS1, KIAA1671, KIF11, KIF14, KIFBP, KNL1, KRT18, KYNU, LAMB1, LAMP1, LANCL1, LARS1, LASP1, LDHA, LDHB, LETM1, LIG1, LMAN2, LMBRD1, LMNA, LMNB1, LMNB2, LRRC40, LRRC59, LSM2, LSM3, LTA4H, LXN, LYPLA1, LYSMD2, MAD1L1, MAGEA1, MAGOH, MANF, MAP7D1, MAPK1, MARCKS, MAX, MCM2, MCTS1, MDH2, ME1, MED22, MFF, MIA3, MIB1, MIF, MKI67, MLF2, MNT, MORF4L2, MPHOSPH8, MRI1, MRM3, MRPL1, MRPL13, MRPL17, MRPL19, MRPL38, MRPL41, MRPL43, MRPL49, MRPL52, MRPL53, MRPL58, MRPS16, MRTFA, MSH2, MSH6, MSLN, MSRB3, MTHFD1, MTREX, MUC16, MXRA7, MYO1C, NAA15, NAA50, NACA, NAMPT, NAPRT, NARS1, NAT10, NCSTN, NDC80, NDUFA2, NDUFAF4, NDUFB1, NDUFB10, NDUFB2, NDUFB7, NDUFB8, NDUFS5, NDUFV2, NEDD8, NEMF, NEXN, NFYA, NIF3L1, NIP7, NIT2, NMT1, NOL12, NOL8, NOL9, NOPCHAP1, NPEPPS, NPLOC4, NQO1, NQO2, NSF, NUDCD1, NUDT21, NUMA1, NUP214, NUP43, NUP58, NUP85, NXF1, OAT, OGT, OLA1, P4HA1, P4HA2, P4HB, PA2G4, PAGE1, PAICS, PALM2AKAP2, PAPOLA, PAPSS1, PAPSS2, PCDH7, PCF11, PCLAF, PCYT1A, PCYT2, PDAP1, PDCD4, PDE4D, PDHX, PDIA3, PDIA4, PDIA6, PDLIM7, PDS5A, PDXK, PEA15, PEPD, PFKL, PFKM, PFN1, PGAM1, PGD, PGLS, PGM1, PGM2, PGRMC1, PHB1, PITHD1, PITPNA, PITPNB, PITRM1, PKM, PLAA, PLIN4, PMF1, PNO1, PNP, POLA1, POLD1, POLR2A, POLR2B, POLR2D, POLR2I, POMP, POP1, PPAT, PPL, PPME1, PPP1CA, PPP1CB, PPP1CC, PPP1R11, PPP1R14B, PPP1R8, PPP2R5A, PPP2R5D, PPP4R3A, PPP5C, PPT1, PRCC, PRDX3, PRDX4, PRDX6, PREP, PRMT1, PROCR, PROSER2, PRPF19, PRPF4, PRPF8, PRPS2, PRRC2B, PRRC2C, PRUNE1, PSAT1, PSMA1, PSMA2, PSMA3, PSMA4, PSMA6, PSMA7, PSMB1, PSMB3, PSMB4, PSMB5, PSMB6, PSMB7, PSMD12, PSMD14, PSMD8, PSMG1, PSMG2, PSMG3, PTGR1, PTK2, PTMA, PTPN11, PTPN23, PTPRF, PUDP, PUF60, PXN, PYM1, RAB4A, RAB9A, RABIF, RAC1, RACK1, RAD23A, RAD23B, RAN, RBM12, RBM14, RBM17, RBM3, RDH13, RELCH, RFC1, RMDN3, RNF13, RNF181, RNPEP, RNPS1, RO60, RPA2, RPL10, RPL10A, RPL13, RPL14, RPL15, RPL18, RPL18A, RPL23, RPL24, RPL27, RPL27A, RPL28, RPL3, RPL32, RPL34, RPL35A, RPL37A, RPL38, RPL4, RPL5, RPL6, RPL7, RPL7A, RPL8, RPL9, RPS11, RPS13, RPS14, RPS16, RPS18, RPS2, RPS23, RPS24, RPS27L, RPS3, RPS6, RPS7, RPS8, RPS9, RRM1, RRM2, RRP1, RSRC2, RTCA, RTF2, RTN4RL2, RWDD1, SAMD1, SART1, SART3, SCAF8, SCO1, SCP2, SCPEP1, SDC2, SDF2L1, SDHB, SEC62, SERF2, SERPINB1, SERPINB5, SF3A2, SF3B3, SF3B4, SF3B5, SH3BGRL, SH3BGRL3, SHMT1, SLC39A7, SLIRP, SLMAP, SLX9, SMCHD1, SMG1, SNRPA, SNRPD1, SNRPD3, SNRPE, SNRPF, SNX12, SOD2, SORD, SRM, SRSF10, SRSF11, SSBP1, STAG2, STAT1, STIM1, STK10, STK3, STMN1, STOML2, STXBP1, SUGP2, SUMF2, SUPT16H, SURF6, SVIL, SYF2, SYNE2, SYNJ2BP, TACC3, TACO1, TAF7, TALDO1, TARS1, TBCE, TCEAL4, TCF3, TES, TFAM, TFAP2D, TFAP4, TFCP2, TGFBR1, THOC7, THUMPD3, TIGAR, TIPIN, TKT, TMED1, TMED4, TMED9, TMEM109, TMEM123, TMEM263, TMX1, TOM1, TOMM6, TOMM70, TOP2A, TOP2B, TOR1AIP1, TOR1AIP2, TPD52L1, TPD52L2, TRA2A, TRA2B, TRIM16, TRIM21, TRIP13, TRMT1, TSC22D1, TSC22D4, TSFM, TSN, TSNAX, TSR1, TTLL12, TXNDC5, TXNRD1, U2AF2, UAP1, UBA1, UBA5, UBE2A, UBE2B, UBE2C, UBE2H, UBE2O, UBE2T, UBLCP1, UBQLN1, UBQLN2, UBTF, UGP2, UMPS, UNG, UPF1, URM1, UROD, USP1, USP15, USP36, VAPB, VARS1, VASN, VPS26A, VPS29, VPS4B, WBP2, WDHD1, WDR1, WDR5, WIPF2, XIRP2, XPO5, XRN2, YAP1, YARS2, YBX3, YME1L1, YTHDF3, YWHAE, ZC3H11A, ZC3H8, ZNF143, ZNRD2, ZWINT, ZYX
Column: 41467_2020_18168_MOESM4_ESM.xlsx-Supplementary_Data_1_3-Gene_names
Caption: commonly used in enterovirus research. Samples from cells infected for different time points until **1**  Supplementary Data 1

Genes (108): ACTR2, ATM, ATR, BCKDK, BMX, BTK, CAMK2A, CAMK2B, CAMK4, CDC42BPG, CDK1, CDK2, CDK3, CDK4, CDK5, CDK6, CDK7, CILK1, CLK1, CLK2, CLK3, CLK4, CSF1R, CSNK1G1, DAPK1, DAPK2, DAPK3, EGFR, EIF2AK2, FLT1, GRK1, GRK2, GRK3, GRK4, GRK5, GRK6, GRK7, HIPK1, HIPK2, JAK2, KDR, MAK, MAP2K1, MAP2K2, MAP2K3, MAP2K4, MAP2K5, MAP2K6, MAP2K7, MAP4K4, MAPK1, MAPK10, MAPK11, MAPK12, MAPK13, MAPK14, MAPK3, MAPK7, MAPK8, MAPK9, MINK1, MOK, MST1, NEK1, NEK11, NEK2, NEK3, NEK4, NLK, NTRK1, NTRK2, NTRK3, PAK1, PAK2, PAK3, PAK4, PAK5, PAK6, PDK2, PKD1, PKD2, PRKAA1, PRKAA2, PRKCA, PRKCB, PRKCG, PRKDC, ROCK1, ROCK2, RPS6KA1, RPS6KA2, RPS6KA3, RPS6KA6, RPS6KB2, SGK1, SGK3, SLK, STK10, STK11, STK24, STK25, STK26, STK3, TLK1, TLK2, TNIK, TTK, ZAP70
Column: 41467_2020_18168_MOESM8_ESM.xlsx-Supplementary_Data_5_2-Kinase
Caption: sequence flanking the regulated phosphosites (Supplementary Fig. 4 and Source Data File), and (ii) NetworKIN1**5**  Supplementary Data 5

Paper: PMC7455705
